Paper: PMC10658375
Gene lists read by software from the paper's tables and supplementary files (Rummagene). Names were converted to human gene symbols, whatever the organism studied; row order is not kept.

Column: main.nxml--Genes_ID
Caption: 27 highly expressed genes (log2FC > 2.8) in the D deficiency and obese patients, **Table 2**  Differentially expressed genes between individuals with Vitamin D deficiency and Obesity (A-group) and healthy individuals with normal Vit. D level and BMI as control group (C-group)TOP1RAB2BPDCD10EPB49DCAF12CSDAASCC2SNHG4HBG1GSPT1SLC25A37GOLGA1STRN3FBXO7C7orf73CLK4CA1HEMGNTCP11L2GZMHEPB42EDEM2ADD1MKNK2PNPC17orf103FAM53C
Genes (26): GSPT1, ADD1, HBG1, DCAF12, SLC25A37, RAB2B, FBXO7, HEMGN, GZMH, CLK4, NATD1, TOP1, ASCC2, YBX3, STRN3, STMP1, EPB42, CA1, DMTN, EDEM2, TCP11L2, PDCD10, PNP, FAM53C, MKNK2, GOLGA1
